Paper: PMC4736154
Gene lists read by software from the paper's tables and supplementary files (Rummagene). Names were converted to human gene symbols, whatever the organism studied; row order is not kept.

Column: 13567_2016_307_MOESM2_ESM.docx-0-Gene
Genes (13): GAPDH CLIC1 IL1A TNF IL10 IL1B CXCL2 CCL20 CXCL8 SIGIRR IL6 CCL5 NOS2
